Source: Rummagene, which extracts columns of genes from supplementary tables. Genes are given as human symbols even where the study used another organism, and not in the table's order.

Genes (1590): ST6GALNAC2, HMOX1, PON2, H2BC17, SSTR2, CIMAP1D, KLRC4-KLRK1, ADGRV1, H2AC12, CAV3, SPOCK2, PRDM13, MYL9, LOC124904588, CEP55, PCDH12, CSTA, IL18R1, FER1L5, ADGRD2, MYF5, TTYH1, SLC4A9, S100A11, RPS19, CACNA1S, SNRPF, PLPP3, SMIM18, LOC124900420, SCG2, MCM10, XKR3, PRR11, SERPINA1, DNAH9, PRR35, NCAPG, C3orf70, GNG4, AKAP4, ZNF593OS, KIF11, IL1B, GREP1, MAP1B, LIMS2, HOXA13, TMIGD2, RPL19, C1S, MT1G, LOC102724334, ACBD7, ARHGAP11B, WDR72, LOC124905938, LOC124902420, LOC124903828, CXCL12, CTAGE1, RAB3C, CDKN3, VSX1, STAR, OXGR1, EPB41L4A, CD300LG, C8A, CXCL8, NTRK3, LGALS9B, DENND3, JCAD, GADD45B, LRRC63, SLC38A10, SLC5A3, LOC124902766, DNAH5, RPL12, UHRF1, MARVELD2, TDO2, ASXL3, CCL7, FAM20A, COL17A1, BUB1, ALG12, LOC124903452, TENM2, CAGE1, INKA2, APBB1IP, AQP9, DAPP1, RHBDF2, PKDREJ, TPM4, CD1B, FRZB, CPE, RRS1, HSD11B2, APCDD1, PDCL3, NR1D2, NEIL3, GCNT1, PYGM, MUC6, GAS1, LOC101927375, KCNJ18, PZP, ORAI3, RUMY3, PCSK1, HJURP, KIF13B, CR2, ELF3, SULT1A1, MARCOL, PF4, STRA6, CARD11, HK3, SALL4, ANK2, NUF2, SH3GL3, EXOC3L4, BSND, ACP7, NDUFAF8, TGFB3, PIF1, ZNF883, ANK3, CRABP2, LOC124903827, HSH2D, FXYD6-FXYD2, SOAT2, TRPM3, ANO8, ANP32D, RPSA, ACADL, GPR87, SHOC1, SULF2, ADCY1, MUC16, TFPT, FCRL5, PAQR4, IL1A, HTR5A, ADAMTS17, VWA3B, ITK, IKBKE, GLRA2, STAP1, CD207, INAVA, IGSF9, PRDM1, TOMM40L, ZDHHC15, RSPH4A, OR2V2, PGR, DNAH3, VEGFD, ITIH2, POTEA, CHRD, DBX2, FRMD1, MND1, CD8B2, LOC124903408, SSBP1, MYH2, OGDHL, C15orf62, TAS2R19, ATP4A, MGAM2, IL7R, CRYBG2, C10orf71, POU6F2, ITPR3, SIGLEC11, PCDHB15, ATP2C2, KCNJ2, SLC22A25, TMEM132D, NUSAP1, NCR1, SLC24A1, ANKRD1, IL2RA, A1CF, C3orf80, CLDN10, TTC6, NELL2, MT-ND6, SPINK13, BUB1B, PEX12, KCNJ12, PLXNA4, ZNF648, PITX2, NEK2, ATP2A3, FBXO43, CNPPD1, KRT18, SLC6A19, RESP18, RHBDL3, PLCB1, ANKRD31, ANKRD34B, CENPV, IRAK2, RASGRP4, OTOA, CD300E, CFAP99, MAG, COL20A1, OR51A7, ZBTB26, DUX4, DCLK1, MCM5, UROC1, POLE2, CORO6, DACT1, STEAP4, FRRS1L, DNASE1L3, GRID2, E2F1, DBH, PLPPR3, XPNPEP2, FOXB1, CPLX2, SHISAL1, GP1BB, PTX3, IGDCC3, G0S2, ATP8B1, AOAH, E2F8, PDLIM3, ANKRD10, CACNA2D4, ZBTB16, PLAT, GDA, PDE7B, IL4I1, HLA-DPB1, ONECUT3, USH1G, SNED1, JSRP1, MASP1, RPLP1, NME4, ERG, MS4A14, CFAP57, ZNF469, AKAP19, LGALS1, HOXB8, P2RX7, MC2R, NAA38, ABCC12, SYNPO2L, MYL11, CNTNAP4, SOX8, CEMIP, MTUS1, RPGRIP1, H2AC17, ITGB3, PSMG4, TRIM71, AIM2, NBPF4, SULT1B1, PKMYT1, RAD51, BRINP1, CPVL, ANHX, LOC107986675, IL17REL, H3C14, GNAI2, CXCL10, CSF3, PANX2, FRK, KRT17, KCNJ11, OVOL2, CDCP1, SIGLECL1, ZNF540, FTCDNL1, PCDHB10, FAM171A2, SLCO1C1, DYSF, CDC20, ERFL, MSC, CD22, TNC, ADAMTSL3, POLR3GL, PKHD1L1, SHISA3, LRRC9, LOC100653133, GDNF, SPEM3, STC2, PAPPA2, DIRAS3, PAX1, LOC101927345, SPON1, CXCR2, FAM13C, IL17D, CFD, FNDC1, PCDHB5, UBASH3A, KNL1, PIK3R6, FKBP2, MT-CYB, NTRK2, HOXD13, CCDC180, KCTD4, TEX13C, HNRNPD, LOC124903090, LOC124902201, RUMY1, RPL22L1, C2orf78, ABHD17C, ADCY2, TAF7L, ITGAD, GPR84, H3C15, TSPY9, SFRP4, CENPI, APOLD1, KIF22, C2CD4A, TMEM158, ANLN, CFAP92, H2AC14, SLC25A48, IGSF10, TTLL6, TMA7, TNNT2, H3C3, DBX1, SCN9A, ZWINT, SLC22A3, DLX5, LOC127898562, LDLRAD1, KIF15, LCT, SPAG11A, APOL4, DRC7, MT2A, RPL3, ANO2, LOC124900290, PCDHB9, FCRL3, ETV3L, RPRM, THBS2, LMOD2, ATP6V1C2, NES, RTKN2, PPM1L, N4BP3, ID1, OR2H1, TRIR, NUDT1, PLA2G4D, FAM241A, PDE6B, SLC52A3, KALRN, ILDR1, LRIG3, SHCBP1, PLCXD3, CENPF, PLA1A, KLRC4, DTL, GNAT1, XIRP2, FSIP2, CPNE8, CNTNAP2, HSD11B1, SERINC2, SLC35G3, LMOD1, FAIM2, POMC, KCNU1, CCDC141, KCNQ3, OR4E1, CCNB2, RTN1, CXCL2, ARHGDIB, CCDC85A, PLK1, DSCC1, WDR74, COL14A1, TAGLN, CPNE7, FAM181A, CIT, SEC14L4, GHDC, SPDYE3, CHCHD6, NHLH2, ENDOG, TPD52L3, POU2F3, RANBP1, RHBG, NHERF1, ITGAM, SERPINF1, SUN1, F10, UGT3A1, ADH4, RBP1, ITPKB, IL33R, SPATA31E1, ZSCAN31, GRHL2, KIFC1, SLFN12L, SMCO2, IL21R, PNPLA5, TEK, LBP, HYPK, MMRN2, GLB1L2, M1AP, DNAH17, DKKL1, ARMH4, MMP25, ZAP70, PPIC, NCAPH, F13B, HACD1, CLDN23, SAMSN1, KCNG1, CDC42BPG, OGN, TTK, GPR176, TMEM178B, GPC2, C3, MX2, MDK, SLC9C1, LOC124901141, ISM2, PROB1, CD70, BFSP1, TNFRSF11B, CCDC88B, OBP2B, ADAD2, KLHDC8A, CDC45, TTC16, KCNT1, DEPDC1, CYP4F11, HTR7, PLEKHS1, PDE4D, MT-ND4, NEUROG2, TCF4, MICAL2, TIMP3, PPP1R1B, ACTG2, ZDHHC14, LDLRAD2, GFY, MT1F, PCDHB16, LOXL4, KLF17, MFAP5, RBM3, CALD1, LOC112267855, ANO9, KIR2DL4, ODAD2, DRGX, TICRR, GALP, STRA8, EBNA1BP2, LDB3, PDE8B, TEX15, LCP1, SP140, ADORA2A, INPP5K, CDK15, ZNF460, TCEAL8, HEATR9, MUC19, TBX1, CASR, PTMS, USE1, CDON, TREML1, PRR29, PREB, RBP4, RP1L1, SPAG5, PYM1, KRT7, SPC25, NAP1L3, AKR1C8, TYMS, AGMO, TAF15, CFAP184, IFI27L2, MT1M, FHAD1, SACK1G, PCSK2, DPYSL5, NTF4, KLHL34, DDIT4L, MSN, GHR, ZNF525, B4GALNT3, SH3TC2, RBMY1E, PLK4, SREBF1, DRC1, LOC105376335, ZSWIM9, PNMA8C, ICAM5, ASIC4, SNX22, NACA, CABP2, RASGRP1, RELB, TAC1, STK17B, TNFRSF9, KLKB1, KLRK1, WDR64, NPHS1, LOC105375107, SPDYE12, NMUR1, PSMC3IP, THTPA, CCR2, AKR1D1, HIRIP3, PGBD5, ALDH3B2, TROAP, GLIS3, PCLAF, DTX4, HOXB5, CFI, VWF, H2AC7, CDT1, TPX2, BAIAP2L2, TNXB, MAPK10, RCOR2, GINS1, OR2M5, SRD5A2, HTR1D, TP73, HTR3B, CD200, RPL14, MT1E, ITGA3, DEPTOR, CNTN1, CC2D2B, GIMD1, GNLY, RRAD, EDNRB, REEP6, GJB2, POLR2F, MGAM, DYDC1, CRYBB1, GLI4, LUZP4, SPC24, PHF21B, ATP10B, ZNF385D, KLF9, FAM135B, OR2M3, CTHRC1, CCDC200, GPSM3, OR7D4, HAPLN3, SMTN, SH3PXD2A, IQGAP3, HSF5, KLK2, LOC124901498, NMU, CYBA, RMI2, KRT73, EYA1, POTEH, CRH, GLRA1, ASIC2, SCUBE1, LOC124902898, EPSTI1, SIGLEC6, SPDYE2B, KIF4A, LOC105375116, FABP5, ARHGEF5, RELN, NLRP13, NYAP2, DES, A2M, BLM, RUMY4, FMOD, MMP8, THEM6, BPIFB4, OR4D9, MUC3A, MT-CO2, PCDHB11, ALPK3, SACK1F, RNF208, CWH43, ARHGEF15, RPS9, CARD9, TACC3, TRAF6, NTRK1, CDA, MADCAM1, TEP1, FZD10, SKA1, NKAIN1, TMEM156, LOC105377864, NDNF, DYNC1I1, SPA17, APLN, MPV17L, CHST6, ASF1B, CYP4F2, IGFL2, PALM3, CTRC, MSR1, DLGAP5, HTR3E, KCNG4, CXCL1, GREB1, TCEAL4, CCKAR, VXN, SLC17A2, H2AC11, CD4, GPC4, TSGA10IP, CLIP2, FLT4, ERICH6, SHOX, HYAL1, LYLDT1, AHR, MYBPC1, AIF1L, ETS2, EVI2B, LONRF2, LOC124904333, TRIP13, SUN5, ANKRD63, TSPAN11, GPR65, ATP6V1F, SHE, NEUROD1, EEF1B2, CD160, MAP4K1, SLC6A7, POMP, UPF3A, CDC25C, TMCO5A, CYP4F8, RPSA2, CD19, WRAP73, PLA2G3, TNNC1, BEAN1, RPL13A, NUP210L, MS4A4E, MEOX2, SLC17A4, ARFGEF3, ZMYND15, TPTE, ATP9A, ANP32A, POLQ, LOC124900189, PCP4L1, BIRC5, MGAT4D, TNFSF9, GPR141, CLIC2, TMEM143, PTPRO, PBK, MFSD1, ADAMTS9, LIPK, PRAM1, CYP4V2, RGS22, TMEM114, ALDOC, ZNF831, PRRX2, VIPR2, TMIGD1, SAMD11, BRIP1, KRT76, TLR2, SERPINB2, SLC26A11, ADH1B, DSG4, NLRP8, CXCL5, LOXHD1, AGBL4, BST2, SCN5A, MUC17, ACY3, RPL4, GRID2IP, LSM5, ZNF534, TMSB10, ASB5, TPP1, PDE6A, LOC112268317, CENPM, PTGDR2, ZNF862, H2AC21, H2AC13, IGFBP2, MYH11, ITGA10, OBSCN, CDCA8, KIF18B, CCN2, ITPRID1, HOXC13, HEPHL1, KRT9, MFSD6, SLC6A2, HSPB6, ULK1, CHAF1A, PTN, FERMT1, ENPP4, ZNF730, DBI, CLCNKA, CDK1, HELT, KRT2, GRXCR2, SLC35F4, S100A9, POC1A, RAB13, RPS23, TRIOBP, RERG, RIMKLA, KIF24, CDC25A, GEMIN6, RP1, TTC7A, PLCB2, BMAL2, AURKB, CP, SOX3, ATG9A, LOC102723382, CCDC38, ZEB1, H3C7, RPL34, TSPY1, ZBP1, CA6, ZNF513, GREM1, TSPY4, NRG3, IGSF22, NUPR1, ARHGAP30, SLC16A4, TMEM132B, LOC107984449, ECSCR, BAX, TRPA1, CLEC20A, NEUROG1, NACA2, CCL20, EXOC3L2, IL33, TUBB8B, PPP2R2B, KIT, KIAA0825, LPAR6, H3-5, TCP11L2, PPM1J, NT5DC4, ZP1, IQANK1, CLSPN, PYCARD, SELENOP, C1orf53, FBLN5, PTGDR, APOE, TPM2, SGO1, ABHD12B, CBS, DNAH2, SYT16, CD1D, RFPL2, GOLGA6L2, CLSTN2, RPL36AL, SACK1D, SCML4, SELE, BMP3, EGFLAM, SPARCL1, CD163, ALOX15, DNLZ, MPP4, SLC17A9, MEGF10, IFI27, FBXL13, TESPA1, HROB, ST14, RPS2, FOXN4, C2, MOG, ST8SIA4, GOLGA6L7, TMEM65, S100A13, LOC114841035, KIF19, CRTAC1, NEUROD4, KCNN3, LRRC71, OSMR, MAK, CIROP, MS4A7, H2AJ, TEX52, OR1B1, LIN28B, ABCG2, HDHD3, CLCA4, RBMS3, GNAL, C1orf115, LIN28A, GNB1, WDR87, RPL29, PHLPP1, ARSI, ABCG5, TMC8, TMPRSS15, MET, DKK2, FGF1, IMPG1, SNTG2, HNF4A, CYP3A5, PMP2, PDE1B, MAN1C1, PDE10A, ADGB, GNG11, ARHGAP28, COL4A5, LOC124904439, MOK, MT-CO1, CCDC192, IKZF1, SMIM28, STAT4, SBSN, CYP26A1, GALNTL5, STAB1, SULT1E1, BST1, IL24, SBK3, HES5, TNNC2, TPRX1, PTMA, LEPR, ADAMTS15, LSM6, INHBA, CIITA, DSC3, CYTL1, ABCA12, TUBA8, HMCN1, IFI30, VIPR1, MMP24, PRAMEF10, ABCA7, PLEKHG4, PDAP1, HORMAD1, H2BC9, TP53INP2, TOP2A, AZGP1, NDUFS5, CDPF1, SCUBE3, HTR2A, RPL26L1, DNAH8, TSPY10, KLHL24, RPL23A, POF1B, ESCO2, LILRA6, LHX5, CCDC187, CHI3L2, SOX1, FYB1, BCL6, EEF1A2, KIF20A, ESM1, P4HTM, DSC2, RBPMS2, CLEC2A, REEP1, ZNHIT6, TCF15, KREMEN1, CEND1, HLA-DQA2, GSDMB, OLIG2, DCAF8L2, HSD17B2, CSF2, ZC3H11D, NR4A2, GHSR, MMP10, ARC, PLCG2, PLAAT4, TPPP2, CD9, PRMT8, LOC105379417, TMEM190, CTCFL, COTL1, CENPK, SEC14L5, HLA-DOA, SLC38A1, H1-0, LPCAT3, ABHD5, PDCD5, ATP5IF1, CHRNB4, ZPLD1, MAPT, FFAR2, KASH5, HAO1, FAM50A, OR8J2, NET1, SLC17A3, TAFA4, INPP5D, RGSL1, ROR2, NLRP12, C7, RAB44, CEP44, NUGGC, FOXM1, STS, HPD, SRPK3, MSI1, CCDC70, L1CAM, JARID2, INKA1, LOC124902605, SPAG7, RPL36A-HNRNPH2, PLEKHF1, PCDHB8, DIO2, UNC5C, SUN3, WFDC10B, MUC22, RBMY1A1, LSAMP, SERPINB7, SPDYE2, GPHA2, TRIM9, RPL22, ATRNL1, H3C8, BHLHE23, CFAP46, ADM2, F2RL3, HASPIN, PRDM14, KLK13, TNF, TNFSF10, TMSB4X, AMIGO2, CDCA5, STK31, KRT24, PDGFD, THBS4, CAMK1D, LTBP2, SLC2A1, LRP1B, GAP43, CFAP68, MCOLN2, GRK1, AKR1C3, ESPN, LTB4R, SCNN1G, HHLA1, DEUP1, GPR156, ZNF367, SLC9C2, LIF, HMCN2, CD84, PODNL1, CMKLR1, ZNF99, ASPM, CLNK, ALX4, PHOX2A, ECEL1, FCSK, MMP12, COX7B, ZBTB42, LILRA1, EIF3J, MGP, PKD1, NTM, ARSG, TBC1D8, TDRD12, KIF1C, HNRNPA1L3, ANKRD62, SERTM1, TRIML1, TNN, LOC124902215, NCF4, LOC124900275, OR4K2, PTPN22, LNX1, FLRT3, ZBED3, ANGPTL1, CXCL6, SEPTIN12, MARCHF1, PLXDC2, CCL11, CKAP2L, CNDP1, TPRG1, EVPL, CCL2, SDCCAG8, LYPD6, RUMY2, COL9A3, TSHZ2, PAX2, PPP1R14A, GINS2, RAB3B, HELLS, STRIP2, DIAPH3, CCN1, XKR4, F2RL2, FZD5, CLDN14, TDRD10, RASSF3, EPB41L3, ANAPC15, TMEM59L, IRAG1, OR1C1, SEC14L3, LOC124904331, VCAN, TSPY8, BEX3, SPSB4, COL9A1, CATSPERT, PROKR2, CA9, IRF5, IL11RA, ACOXL, TENM1, SETBP1, GUCA1B, KIF14, ABCC11, SYNPO2, UNC93A, RIMBP2, LMNB1, CNIH3, RCAN2, ARL6IP4, CASP1, SLC39A10, HLX, OR2F1, IBSP, PKIB, C17orf107, CFAP299, JPH1, LAIR1, CCDC69, CD74, TOMM5, THEMIS, MT-ND4L, RNF17, FAM217A, FGF6, RARRES2, FABP3, LOC124900597, RETREG2, PPARGC1A, MYBL2, SELENOH, DDR1, FAM163B, FIGNL2, FOXL2NB, PCDHB12, HORMAD2, MYT1, MEGF11, PREX2, PIMREG, PKDCC, CENPU, EFEMP1, ONECUT1, CFAP107, TERB1, RHBDL2, DTD2, CHD9NB, SPATC1, CCL8, FUT9, LRRC17, VEPH1, TF, FBLN1, H2AC4, TCEAL9, UNC93B1, SLC34A1, PCDHB7, UNC13A, NKX1-1, MFRP, RSPO2, MXRA5, DEPDC4, BEX1, NMB, SCN3A, C1QTNF5, H4C9, MAOB, NEFM, PDE3B, MDH1B, CCNB1, CCIN, AVEN, SIX1, IGFBP6, EXO1, CYP4Z1, ARHGEF35, ARHGAP11A, IL23R, MYH16, BLID, DOCK2, GGTA1, TMEM176A, MKI67, SPDYE14, RPL36A, FAM111B, SERTAD4, PANK4, KCNE3, PTGS2, KIF2C, MYH1, TSPY3, POU2AF3, TMEM187, ARPP21, PRDM12, WDR62, UMOD, EPYC, PI15, TUB, PLIN2, SI, LOC124903233, TMPRSS9, RIPOR2, RBMY1B, CASP10, RHOF, PCDHB6, PCGF5, TRPM1, DBP, OR5AN1, AOC1, CACNB2, SAMD15, FBXO2, MARCHF6, DRAP1, TXNIP, H2BC12L, KRT16, PCDHB14, VIL1, RBMY1D, LRRC38, ELMO1, CRB2, FAM174B, GABRD, IL23A, SUSD2, TDRD1, LOC122526780, PRSS16, VNN1, GPR15, ELMOD1, CCDC190, TTLL10, TMEM100, IL12RB2, CFL1, UTP3, MYCN, RTL1, BTG1, PIK3C2B, MYH8, TMEM176B, HS3ST3B1, EDNRA, PSTPIP1, ST18, NPR3, MPZL2, SYP, GATA5, CYS1, COL3A1, SFRP2, MROH9, LSR, IL6, COMP, SPDYE4, TNIP3, SCRG1, H2BC12, SNRPD1, RGS7, ADGRF5, CFAP74, SPN, ITGB8, SULT2A1, GPATCH4, GAR1, GPR88, HABP2, COQ8A, ZNF865, SYK, DNASE2, ZBTB7C, SCEL, HILPDA, ANKRD7, RAET1L, GTSE1, BTNL9, CLEC4A, NUCLEOLIN, PCSK6, NHLH1, UCP2, JAG1, PRKAG3, PLEKHA7, SPRY1, FAIM, FCN1, NRK, SLC27A5, HMMR, FZD9, SLC30A4-AS1, PODN, SKA3, FGF10, H3C2, PARP15, DLX2, LOC124904409, SELENBP1, TC2N, NETO2, RAB15, PLA2G2A, SERAC1, PTPN7, LOC107985876, CFAP54, E2F2, SNCG, HMGA2, UBE2C, SLC6A6, NABP1, HOXB1, SPTBN5, ULBP1, AKIRIN2, CACNG8, RAPGEF3, SELENOV, FOXQ1, ROBO2, GRIN2B, XG, PCDHB13, POTEB3, NR6A1, RRM2, RBM25, SACK1A, ANP32B, SLC28A2, USH2A, RFTN2, OR51M1, MT1A, NDC80, DNAI2, RS1, AFF3, PAX6, TCIRG1, CSRNP3, GPRC5C
Column: biolopen-14-062196-TableS3.xlsx-Sup_Tab_3_3vs1_6vs3_padj005-Unnamed_6; biolopen-14-062196-TableS3.xlsx-Sup_Tab_3_3vs1_6vs3_padj005-Unnamed_52

Paper: PMC12486213
